Gene lists read by software from the paper's tables and supplementary files (Rummagene). Names were converted to human gene symbols, whatever the organism studied; row order is not kept.

Genes (8): TFRC, F3, MCAM, GYPA, SELP, CDH5, PECAM1, PTPRC
Column: br-20-02-01719.nxml-Table_I-Antigen_marker

Paper: PMC10801351
